Paper: PMC7734250
Source: Rummagene, which extracts columns of genes from supplementary tables. Genes are given as human symbols even where the study used another organism, and not in the table's order.

Column: DataSheet_1.docx-2-Gene
Caption: Figure 1C  whereas the MFIs of WT peptides did not increased dramatically ( **Supplementary Figure 1**)  Click here for additional data file
Genes (12): AHNAK, ALDH16A1, ANP32A, CDC42, CDKN1A, DDB1, DSG3, GAK, MET, MKI67, PRDX6, RHOB

Column: fimmu-11-576603.nxml--Gene
Caption: strong binding (affinity<500) and their WT counterparts with weak binding (affinity>500) were ranked ( **Table 2**)  The information of 57 predicted HLA-A*02:01 restricted wildtype (WT) and mutant (MT) peptide pairsEML4DPP9CC2D1ARUNX1FNDC3BTP63LIG1ANP32ACOL12A1ALDH16A1DSG3METATP13A1CD81PIK3C2BTAOK3RHOBADIPOR1PRDX6LRRC14MFSD5GAKMYO5BDNAJC13PCBP1NUP210PNPLA2
Genes (29): ACTB, AHNAK, ATF4, AZIN1, CAP1, CDC42, CDK16, CDKN1A, CREBBP, DDB1, EIF4G2, HK2, IRF2BP2, ITGB4, MKI67, MYH9, OGDH, PPIB, PPP2R1A, PRDX1, RHOB, RUNX1, RUVBL1, SIK1, SND1, SUMO1, SYNPO2, TNKS2, TP53

Column: fimmu-11-576603.nxml--Expression_1
Genes (27): ADIPOR1, ALDH16A1, ANP32A, ATP13A1, CC2D1A, CD81, COL12A1, DNAJC13, DPP9, DSG3, EML4, FNDC3B, GAK, LIG1, LRRC14, MET, MYO5B, NUP210, PCBP1, PIK3C2B, PNPLA2, PRDX6, RHOB, RUNX1, SLC61A1, TAOK3, TP63
